Paper: PMC2553089
Gene lists read by software from the paper's tables and supplementary files (Rummagene). Names were converted to human gene symbols, whatever the organism studied; row order is not kept.

Column: 1741-7015-6-26.nxml--Gene_Sym
Caption: tool to determine the association of SNPs with each trial separately (Tables 3 and **4**)  Top SNPs ranked by univariate analysis for trial E9486TAG ERRORFDFT1IL13CYP4F2STYK1MTHFRCDK5TNFSF10SETXCYP1A1ICAM1SRD5A1CHUKTRAP1BCL6ABCC1PLAUCSF1STARMTHRF
Genes (18): ABCC1, BCL6, CDK5, CHUK, CSF1, CYP1A1, CYP4F2, FDFT1, ICAM1, IL13, MTHFR, PLAU, SETX, SRD5A1, STAR, STYK1, TNFSF10, TRAP1
